Paper: PMC8107693
Gene lists read by software from the paper's tables and supplementary files (Rummagene). Names were converted to human gene symbols, whatever the organism studied; row order is not kept.

Column: DataSheet1.xlsx-Genotypes_alleles-Gene
Caption: Click here for additional data file
Genes (6): AANAT ASMT CYP1A2 CYP1B1 MTNR1A MTNR1B

Column: DataSheet1.xlsx-Most_freguent_genes_in_pathways-Gene
Caption: Click here for additional data file
Genes (17): AKT2 CDKN1A CRK ELK1 FOS IKBKG IL1B MAPK3 PDGFB PIK3CD PRKACA RAC2 RAF1 SHC1 STAT3 TGFB1 TLR4
